Gene lists read by software from the paper's tables and supplementary files (Rummagene). Names were converted to human gene symbols, whatever the organism studied; row order is not kept.

Genes (6): CD27 CD48 CHI3L1 FASLG LTA MMP9
Column: jci-134-176358-s094.pdf-4-Biomarker

Paper: PMC11444166
